Paper: PMC4690241
Source: Rummagene, which extracts columns of genes from supplementary tables. Genes are given as human symbols even where the study used another organism, and not in the table's order.

Column: 12885_2015_2025_MOESM1_ESM.docx-0-marker
Genes (6): CD86, CD80, CD40, CD83, ICAM1, CD14

Column: 12885_2015_2025_MOESM2_ESM.docx-0-marker
Genes (5): CD83, CD80, CD40, ICAM1, CD86
